Paper: PMC11802798
Source: Rummagene, which extracts columns of genes from supplementary tables. Genes are given as human symbols even where the study used another organism, and not in the table's order.

Column: 41598_2025_89252_MOESM2_ESM.docx-0-Gene
Genes (12): HSPB3, GAPDH, TRIM22, PADI2, SLC16A1, TNF, SRI, GBP1, IL6, PLEKHG6, IL12B, IL23A
